Source: Rummagene, which extracts columns of genes from supplementary tables. Genes are given as human symbols even where the study used another organism, and not in the table's order.

Genes (1635): OTUD4 MTX2 PHIP POLD1 FANCL OXR1 ZNF680 FAF1 PCGF6 SCAF4 EFCAB13 SP100 SOBP GALK2 SNRNP48 PHTF1 ELP2 PDLIM5 DOCK7 PRIMPOL EFR3A PDIA5 RANBP3 SPAST MTA3 BPTF FMNL2 TIPARP HIPK3 WAC ACADM KPNB1 NCOR2 AFF2 UBR5 SUPT5H CLNS1A BCLAF3 BCAS3 COPG1 FXR1 B4GALT6 AKAP13 SPPL3 CIRBP NAA35 ADAMTS6 PRKCSH PIK3CA TRAPPC9 VAPB ZC3H7B B3GLCT PDS5B SPATA7 ATP6V0A1 ITM2B LARGE1 HYCC1 CNTLN LDLR CD53 MYSM1 ISOC1 EPB41 DENND5A TIAM1 GLG1 EMILIN2 COG3 NEDD4L CCDC14 TRMU SCAF11 MAP4K3 EVC2 PIAS2 UBR1 EIF4E3 ZNF124 CREBRF PIAS1 MFSD8 EIF3B FCHSD2 TERF2 KDM4C TMTC3 ALS2 SPICE1 MBD2 RNF149 SEPSECS SHKBP1 DOCK5 FGFR1 NCAPG BMPR2 TNFRSF19 FLVCR1 POLR3C TET3 GPR137B CBLB AFAP1 ASH2L TTC1 NAV2 C6orf136 PTPRM PCDH7 VPS35L NUBPL NCOA2 SLC39A8 HBS1L ZNF644 C2CD5 RBM39 PDE8A MARK4 SLC60A2 LARP1B PIR EPB41L2 FBXW4 ARCN1 ADARB1 PIK3C2A EVI5 ALDH7A1 DYNC1H1 MRPS35 RBM25 EXOSC10 ATL2 ARFGEF2 RAD51B PDAP1 GOLPH3 CORO1C MTCH2 GARNL3 TRA2B ARFGEF1 FAM120B SLC12A2 FAM120A ATP11B RASA3 MRS2 LNPK PCNT TNRC6C HPS4 ZC3HC1 MAP4 SOS2 G3BP2 RUFY2 EIF3J MAP3K4 ANKRA2 ZMYND8 DYM NDUFS1 RSBN1L NSD2 TRPM7 HADHB HNRNPM PSMA7 PDIA4 SP140 EHBP1 DNAJC1 FAM114A2 ABL2 WASHC3 HIPK2 DDX55 SNX7 PTPA PLEKHM3 GAK PSMD1 FAM216A TLK1 VRK1 TBC1D12 KTN1 RIOK1 INTU ZUP1 SLC20A1 SLC9A1 DGKD AFF1 STYX XPNPEP3 DEPDC1B TTC28 RHBDD1 LUC7L3 SLC4A7 DROSHA SMG1 RNF213 TADA1 DDX17 MRPL47 KDM6A RIC8B NSMCE2 ATP2C1 VPS41 DNAAF11 CEP350 WDR33 ARB2A NBEAL1 COL4A2 PHACTR4 GOLGA1 CHPT1 TMEM138 TUSC3 NOX4 LEF1 SMC1A RNF19B DIP2C SNX24 TTBK2 AGK LRP6 MTR MED13 PAPSS1 DHX33 PRUNE1 RLF NIPBL GFM2 RUNX1T1 TARS2 WDFY1 DYRK1A BACH1 ELMOD3 MRPL3 ICA1 SRSF4 TMTC2 ANKRD17 SGK3 EIF3H YY1 FOXK1 HOOK3 ZMPSTE24 ATAD2 DRC8 PPP6R2 ITGAX CCNB1 RERE UBAP2L TUBGCP5 BROX SPATS2L IGF1R PRKD3 LYRM7 IRAK3 UBE2Q2 TGFBR3 MDM2 ECE1 SERPINE2 FGD4 PTPN12 UXS1 SPATS2 GDAP2 ATP2B4 SBNO2 TADA2A ZNF778 ANKAR TMEM245 SYPL1 HINFP LEPROTL1 MNT KDM1B COP1 ADK ASAP1 TMTC1 TFRC RALY CD44 WIPI2 DOP1B TMEM87A FAM168B SEMA3C EIF3I CIZ1 RABGGTA USP48 FBXL5 RAB1A STX5 USP34 PTPN4 CTBP1 NPHP1 GCN1 MAPK8 MTHFD2L RRM2B ARF4 DIAPH1 CCDC102B L3MBTL4 POLK COG5 SPG11 TJP1 FBXO11 RPS6KA5 AFMID LARP4 EXOC5 VAMP3 MTRF1 MCCC2 STRN3 ASPH HAGH PSME3 SMARCA5 POLA1 ADAM17 AFTPH ARSL PLA2G4A POC1B DENND1B CSPP1 CPLANE1 PCCB AGPS CREB1 NARS2 ADAM22 WDR75 USP13 PIKFYVE SMARCAL1 PTK2 MKLN1 SLC30A9 PLTP ZNF257 SOX5 RICTOR MYO1B RELCH DCAF6 MYO5A SETD5 ORC5 TTC39C PCMT1 PRDM2 NAXD USP1 GSE1 ZNF800 SCAP WDR37 WDR83 CWF19L2 TBC1D19 DNMT3B CLASP2 ZNF133 SLMAP FNIP2 PICALM ANKIB1 EYA3 CCAR1 DMXL1 SIRT5 ANKRD11 SSBP2 CLIP2 KLHL24 ZKSCAN1 TMEM116 RAD18 WDR44 PIK3C3 GSR GANAB IPO9 ANP32E VPS13C ARNT2 STXBP4 ZC3H7A GPATCH2L TMEM268 RNF214 UGGT2 ERCC6 ROCK1 METTL9 USP30 CDC123 VTA1 AMOTL1 RO60 VIRMA PTPN13 RAP1B TMPO FUNDC1 CCT2 BIRC6 ACAD10 MPND CAMK2D WDFY2 HP1BP3 SECISBP2 TEX10 DDI2 ACAP2 N4BP2L2 UGGT1 PHF12 RBL1 YAF2 RBM33 RAD17 TDRD3 C1orf21 PATL1 PRRC2C YTHDC2 NRDC CCDC126 SH3RF1 MERTK TENT2 FBXO25 CDC73 ARHGEF12 KIF1B APBB2 CHD6 NOP58 SAFB PTCD3 FMN1 BLMH TNPO1 RNF111 OSBPL9 ERC1 NPAS3 PRKRIP1 PTPN14 ATRNL1 ICE2 USP4 RILPL1 PEX1 GNPTAB CAMSAP2 CEP162 UBR3 REV1 POGZ DHTKD1 SLC25A26 DCLK2 PEX6 CLIP1 STXBP3 WDPCP CDYL MYO9A FAM135A ZCCHC2 RALGAPB PSMB1 ARAP2 RAB2A ARHGAP35 TENT4A SFPQ PARD3B KATNAL2 PTPN22 SIN3A MANBA TUT4 PARP8 ZNF207 KRABD5 REXO4 STX17 MGA IFT74 CEPT1 RNF168 NOLC1 OXNAD1 CNOT1 DDX21 ARL13B SPIDR SLC15A4 XPO1 KCMF1 NDUFB2 PPA2 FAT1 PSEN1 CHD7 AP3B1 IBTK KIF3B SCFD1 PMPCB UBXN4 GUCY1A2 TNPO3 SETD2 PTGES3 WDR7 YY1AP1 SH3PXD2A RAB23 SNRNP70 MVP SYNRG COL11A1 HIKESHI TPP2 SUCLG2 FAM193A TRUB1 SNX13 NSD1 PPM1D CCNT2 CLIP4 DLST ABI3BP RAI1 AMFR H2AZ2 DENND5B FNBP4 FBRS NCKAP1 MAPK1 GABPB1 TSN LCORL NEK9 MED13L KANSL1 TRIM33 ZNF609 NHSL1 SEC61A1 UBXN2A SPRED1 PHF21A SMC3 ARHGAP5 PDXDC1 MAML2 LRIG1 FAM193B NAALADL2 EIF3M AKR1A1 APPBP2 GLT8D1 GGA3 AEBP2 RELL1 DRAM1 VPS36 ZNF827 SDCCAG8 MSH3 ZCCHC7 NEK1 SRBD1 IFNGR2 CREBBP KPNA5 RAB3GAP1 RALBP1 ASCC3 CCDC90B HPS5 GPBP1 UBA2 PDCD11 LYAR GOLIM4 PAPOLA CNOT6L TRAF5 LSM14A CCSER1 STAT2 PIP5K1C FOXK2 EIF3A SEC24B VMP1 ZC3H13 TAF1 NECTIN3 HERC5 COA1 VPS13B PKD2 FBXO7 SUCO RNASEH2B HMCN1 TMEM59 PCMTD1 MDN1 BMP1 DNAAF5 QTMAN NEK11 TBC1D1 SEC63 FHDC1 KIF20B ANKRD36 NUP205 TPCN1 SAMD4A SOX13 GSAP BUD23 OGDH RNF114 MORC3 SFMBT2 UIMC1 SMARCD1 AKAP10 HMBOX1 EXTL3 SHOC2 DNAI4 DCAF7 CASK SSH1 ATF7IP TATDN1 BTAF1 POMT1 NFKB1 ATP6V1D RNF121 TIPIN DNAJC6 STK32A DYNC2LI1 BRWD1 RHEB ATP13A3 MAPK9 IARS2 NOM1 PPP6R3 KCNK2 FIG4 NEK6 CHD2 STRN AP2A2 LMBR1 BBS9 RBM5 ST7L EGLN1 GTF2I DNAH14 GNB1 FOXJ3 LDLRAD3 UQCC1 INTS6L USP42 ITFG2 EXOSC1 PTPRA UBAP2 OGA EXOC6B FGGY UPF2 SSR1 CCDC7 NF1 ZCCHC4 TBC1D31 SMARCC1 CMTM7 MINDY3 BARD1 ATF7IP2 AVL9 UBE2G1 IFT46 PRR5L PGD MET PRUNE2 LARP4B CREB3L2 CTCF SCARF1 ANKRD26 PDE4B HOMER1 PARN SBNO1 PLOD2 USO1 CHD1 METTL8 UBE2J1 AUTS2 WDR20 ARHGAP32 DCP1A MED29 SCYL2 NEK7 BACE2 ATF6 MAP3K1 ZNF525 ITPR2 EYA1 POLI UBLCP1 SBF2 KANSL1L FBXL2 HACE1 PTMS SLC11A2 FAM117B MBOAT2 MOCOS GPBP1L1 KMT2C CLK1 JMJD1C SLX4IP AFG3L2 ENGASE SUPT20H DYNC1LI1 RPRD1A LCLAT1 LIFR FKBP9 USP33 ARID4A TFDP2 CRLS1 WDR59 KHDC4 MRRF TTC3 MAN1A2 LRCH1 CDK17 ADD3 RGCC SLC30A7 PRELID2 RNF216 BNC2 DNAAF9 DYNC2H1 TBPL1 FNDC3B VPS13A FHIP2A AFF4 TCEA1 ARID1A SLF2 USP53 ESCO1 SECISBP2L PLXNC1 TRIP12 CACHD1 APOOL PFKP TMEM65 SNX6 IFT81 MLH3 HERC4 SNX1 BABAM2 REPS1 HIBADH TAF2 CNTRL PKN2 SUZ12 CD2AP BRIP1 USP25 PAK2 CEP70 RAB11FIP1 IL6R DNAJC5 LMTK2 ADGRA3 SCMH1 ANKRD13C SYF2 ZDBF2 MCM4 TIMMDC1 RCL1 SP140L SMO ZBTB35 CNOT9 ERCC6L2 CUX1 SKAP2 KLHL5 SDHC GMIP SEC23A MAPKAP1 PAN3 TFB2M PCNX2 SNX27 SLK DGKE AGTPBP1 PPWD1 XRRA1 TRAPPC6B EPSTI1 IQGAP1 AP1G1 MAP4K4 MIB1 DCTD ZMYND11 PNPT1 ROCK2 UQCRC2 CCT3 KDM5A DMC1 URI1 TTC13 RNF115 CASP8AP2 DLAT DIP2B VPS53 KLHL8 NAA16 HSPA4 PDCD6IP ARHGEF7 DNAJC3 CCSER2 THADA GON4L NSMAF USP3 PNN PLXNA1 PARP12 MYO1F EIF3E SLAIN1 CNOT10 PIP4K2A CHSY1 IGF2R SLC25A16 ZFPM2 PIGN ERICH1 PDE3B SCNM1 SDF4 SAMHD1 BMP2K ADCY9 SLC19A2 SLC38A10 VTI1A QRICH2 WDR1 ASXL1 MTMR10 AMD1 TMEM50A ELK4 DYNC2I1 EIF3D PHF7 FER ENOPH1 TYR CPSF6 STXBP5 PAK1IP1 RNF38 TOM1L1 KMT2E GAPVD1 BCL7B RYK XPO7 CERS6 TSG101 TM7SF3 FKBP3 ZNF430 ELP3 ST3GAL5 BBX AMBRA1 QSER1 RBPMS TAX1BP1 GBF1 UBR2 PHF14 CEP128 ATP9B CTDSPL2 EPHX2 GPATCH2 TBC1D4 TNRC6A GPATCH1 ZNF81 WDR11 ATXN10 CHMP5 IKBKB TRMT2B UBXN7 LONP2 FOXP1 CLTA AQR NPEPPS TCF12 ZZEF1 ARHGAP17 SLC8A1 FN1 HABP4 SOCS7 SHPRH NBAS TGFB1 STX6 ACACA SRFBP1 EEF1AKMT1 COG2 GRAMD4 ZMYM2 CNTROB METTL3 SFT2D2 GOSR1 VAV3 REL CCDC9 EXOC6 POLB NBN ANKH USP8 SEC31A TUT7 ZDHHC20 CDYL2 RPAP2 PDE4D RAB27A FOCAD CENPK CHIC1 RPRD1B SMYD3 WSB1 CAMSAP1 FTO ZFYVE26 IKZF1 SLF1 DLG1 NFAT5 PRKCB SETD3 GNAQ ANXA5 RBMS3 CERT1 SRRM2 SYMPK INO80 ARHGEF28 MIER1 PCM1 RAB21 USP45 KRIT1 DAP3 MIPOL1 UTRN CDC14A TBCK BDP1 PHC3 TBC1D32 FBXW7 RFC1 SAP130 ABCD3 ETFA ATP9A CUL5 NEMF CCZ1B MAML3 RYR1 CNOT6 RAD23B ITPKC NLK RBM6 CAMLG TP53BP2 SRP54 TPST1 NMRAL1 PRKDC MAP2K5 CDK13 CUL3 AP4M1 RSRC2 HACD1 KIAA0319L TRIP11 BRWD3 DHX16 MYO10 AKAP9 MYH10 SLC35F5 ILKAP PPP3CC SPIRE1 SCAF8 RANBP9 SNX2 ZFYVE16 UBE2R2 CANX ZEB1 RPS6KB1 GGA1 RIPK1 ZNF236 CRIM1 CHAF1A CSNK1G3 RPS6KA3 NUP54 TEAD1 SH3GLB1 COMMD1 MSL1 UBE2K CAPRIN1 DNMT3A SKA3 CCNY MTMR14 UNC13B KIF16B AXL SND1 NOL10 FKBP8 FARP2 RAB18 WWOX RIC1 PGAP1 CRKL SGTB RARS1 CHD9 STAG1 PARG CNOT11 LZIC HECTD1 INTS2 TMEM106B ATM CAMKMT AKAP7 SPI1 UBN2 SLC37A3 ZFAND6 ERBIN SORBS1 IDE MCCC1 HTT TRIT1 HPRT1 BTBD10 DBP NFX1 SATB2 NDE1 MYBL1 RASA2 AATF MBTPS2 MLIP DCP2 CEP135 PSD3 SRPK2 DCAF17 ZDHHC21 SLC25A43 AGMO GDI2 GRK3 LRCH3 UBQLN1 UBAC2 GLE1 CEP192 DIAPH3 ETV6 FCHO2 GOLM2 LPAR1 CYP20A1 RSRC1 CDC42BPA MAPKAPK5 NUCKS1 WASHC2A DHX35 ZMYM4 TUBGCP3 PLEKHA5 TGS1 ABR ZNF426 CUL2 POLR3G MTDH FAF2 ATP23 AGBL3 HAUS1 LRBA RSF1 TFEC OTUD7B CDK14 ATG7 GIGYF2 PDHX TRIM35 TRIO LAPTM4B NR3C1 NUSAP1 CEP112 DCBLD2 GCC2 OCA2 RABGAP1 KLHDC1 SCLT1 RHOT1 ATP5F1C DPY19L1 ZNF652 ECPAS ERO1A SLC35D2 EPRS1 RAB6A MRPS5 ZYG11B GART RGS10 NFIB FAM13B ARHGAP26 PDCD4 CATSPERT EHMT1 CLPX GAB3 RANBP2 DNAJC16 ALG8 EMC2 PLEKHG1 UTP18 MAP2K4 CD109 COX5A MAPDA UGP2 EMSY TANC1 GLS PAPOLG MAN2A1 MASTL TET1 PTBP2 PTTG1IP TPM3 SYNE2 LETMD1 CWF19L1 IARS1 XRN2 KATNAL1 TMEM87B CMTM3 SENP6 TASP1 DENND6A CREBL2 CCDC125 STAM RUNX1 ACER3 STK39 SF3B3 TOP6BL ZFY DEK SLC30A6 ARID1B COL4A1 ABHD2 ZFX NUP42 CPQ GFPT1 EMB ARMC9 RBX1 PLPBP UBE2D2 TNFRSF21 SFXN4 CDKAL1 R3HDM1 WDR41 TCF4 VPS37A PHF20 EEA1 NELL1 OGFOD1 PHF8 CBFA2T2 NAB1 SBDS RPS6KC1 DTL PPP2R5C CARMIL1 NSUN2 CD99L2 CAP1 APLF TNIK APAF1 ZNF148 TMEM131L IPO8 CCDC66 GLI3 AASS PDIA3 ZBTB44 STK3 FANCA FBXL13 NNT SPG21 ERMARD GPHRB ADAP2 CLEC16A VAPA CNN2 USP7 TAB2 TRAPPC13 POLE2 PUS7 ZSWIM6 ZNF638 HEXB SLC25A24 GATAD2A ACBD6 PLEKHA2 RELB ACTR3 TBC1D22A PMS1 GRHPR C10orf90 ATAD1 NAP1L4 ERI3 GPR143 TTC8 TMED2 G3BP1 CDK8 ATF2 COL3A1 FIRRM PRRC2B KIF2C RAB3GAP2 CEP295 DOCK8 CDR2 ANO10 RIT1 DNAJB12 PITPNB YME1L1 KDM4B XPO6 APPL1 HNRNPA2B1 MFN2 ME2 STIL AFG2A NIPSNAP2 GLB1 ILRUN BCAR3 XRN1 YIPF6 MCTP1 CDH19 DHDDS NPM1 MMD CSE1L PIGP FARSA RNF10 ZNF608 FNDC3A DOCK11 LEMD3 OPTN ARHGAP10 PSMD14 GAS7 PAK1 DNMT1 TEP1 ATP2B1 CNOT2 PRPSAP1 ESYT2 CDC14B EIF4G3 YEATS2 TBCD MNAT1 CNPY3 USP6NL KHDRBS1 WWC3 NPAT ARHGAP12 CCDC50 ITCH KPNA3 CAPZA1 MBNL1 PUM2 TSNARE1 EPHB4 UBE4B FNBP1 FARS2 BANP CBL ZNF292 COG6 KIF5B EIF2B3 MVB12B HNRNPC POLR2A QKI CACUL1 RSL1D1 TMEM135 PPM1B DTNBP1 ZDHHC7 FBXO9 BAZ1A SLC25A32 KCTD3 FANCB EPB41L5 MYO19 ST3GAL6 ALMS1 ITPRID2 ACOX1 SEC24A CYSTM1 BRAF IFT88 HERPUD2 SETDB2 VRK2 SPAG9 CCDC91 LATS1 TTLL5 PARD3 RANBP17 DNAJB6 SLAIN2 EEFSEC RPA1 TMEM181 RPN2 ITGB3BP TMEM117 KIDINS220 CDC42BPB NDRG3 PCNP SNX25 MGAT5 PDS5A PAFAH1B2 GINM1 USP14 MYCBP2 AP3D1 UBE3C RNF24 LIN54 ZNRF2 TET2 DNM2 PCCA ATRX GPR107 ZNF362 EZH1 MARK3 GSK3B ATF6B REPS2 NUP153 CD74 HSPA9 PAX3 NDUFA10 SETBP1 PDK1 ANKRD44 CWC27 NUP98 ATXN2 SLC38A9 USP10 CNIH4 BAZ1B AP3S1 TLE1 BIRC2 STT3B EPS15 ASH1L GAB1 PRKACB ZNF277 PPP4R3A RBBP8 AREL1 LYST KMT2A STX12 SNX14 CLASP1 PUM1 PI4KB SYTL3 C3 EP300 SPATA6 UTP4 NDUFS4 EZH2 IQCK ARIH1 TAOK1 ABI1 ADAM9 PRKCI NVL TMEM161B MLLT10 ORC4 ELF1 RCAN3 RNF170 CARM1 MND1 SIPA1L3 NEDD4 KDM5B CCDC134 MIA2 USP32 GARRE1 NF2 LSM8 RAPGEF2 PRMT3 NSUN6 TACC1 TRPC1 OLA1 RTN4 SOAT1 CCDC40 HUWE1 RBM23 SIAE VWA8 ATAD2B DDX46 YWHAE VPS35 KNTC1 SAFB2 NUDT9 NEK4 SNX11 MMS19 FBXL20 MTO1 NUDC FUT8 SOX6 MTREX TRAPPC8 CTPS1 CAST ZC3H6 CEP250 ODR4 KLHDC10 GNB4 NUP35 TASOR NMD3 ABCC1 BRD10 MED1 DNA2
Column: 41467_2023_38232_MOESM6_ESM.xlsx-Figure_S1-h-GeneSymbol

Genes (2306): BRF1 ZNF562 SOX13 CCDC7 EML4 ARHGAP10 PRELID2 NAA35 ZNF778 PPP6R3 UBLCP1 PPP4R1 KHDRBS1 SEC23B ERCC6L2 SEC23A CEP135 EEA1 HERC1 DMC1 WDR33 EHBP1 PCM1 RPA1 TFRC KANSL1L RNF115 ZCCHC2 STAT4 TRAF3 CA8 YEATS2 GLB1 BRIX1 RHOF RILPL1 RAB7A CDYL2 FNIP2 FGD4 SCP2 FKBP8 ZBTB44 GUCY1A2 SPTLC2 EPHX2 MTCH2 MPND TAOK1 CLOCK MFN2 SP140L FMN1 UGP2 PMPCB BFAR COL4A1 USPL1 SRP68 PIP5K1C MCCC1 CBLB MRPL47 COL1A2 ANKRD36C AUH CEP112 CWF19L1 PTCD3 TMEM245 KANSL1 NOLC1 ANKRD11 CATSPERT DCBLD2 ZNF827 UCHL5 PPP2R3C TNPO3 HPS4 PMS1 TRPM7 NEK6 CDK17 CDC23 TRIM33 MTRF1 FMR1 RNF216 ATXN7L1 NUDC RICTOR WDR62 PLXNC1 OARD1 LEF1 EIF3J ANKRD13C ETS1 NETO2 TBCK AP3B1 UNC13B NDE1 NUP205 RTN4 BCKDHB QKI EHMT1 LCORL OTULIN TBC1D22A FAM120B PPFIA1 AREL1 TYW1 PCGF6 HIPK2 TSN NHSL1 PIP4K2A TTC19 CRKL QDPR PAK1 QRICH1 RAB6A CAP1 TRAPPC9 RPAP2 ENPP1 ARFGEF1 EYA3 KHDC4 PGAP3 DMTF1 ZSWIM6 CCDC47 CSF2RB KLHDC10 NEK1 GDAP2 AFG3L2 SYNE1 COPG1 PNN DRAM1 RMDN2 GINS1 SNX29 RBM5 NT5C3A PPARA B4GALT6 TIAM1 PRKAG2 RBM23 SDHB SSR1 USP28 RCAN3 CCDC91 KLHDC4 XPNPEP3 GPD2 SENP6 PHF14 MYO9A UBE3C NSD1 ZGRF1 ST7L EGLN1 KIFAP3 SPG11 PATL1 DYNC2H1 FMNL2 FIG4 RPN2 ANKRD28 TIPIN MYSM1 BMPR2 BAZ1B FLVCR1 GTF2I SATB2 ALMS1 STAG1 OLA1 UBE2G1 SDF4 NBPF1 DNAJC2 TLL1 NOL10 HECTD2 PAPOLG GPR107 PICALM ATP13A3 CKAP5 ZC3H7A BCAT1 COA1 LARP4B KMT2E KREMEN1 PARP4 TPCN1 NEK7 TRAPPC11 GFPT1 SIAE ARFGEF2 ATP2B4 MRTFA NBAS ZNF215 LCLAT1 UBA2 ZNF81 TNRC6C RHOBTB3 PNPT1 ARID4A CUX1 PLA2G4A SNX25 BBS9 PDHX PSMA7 NR3C1 CRTC3 RO60 HABP4 PSME3IP1 HDAC4 PARD3 CSF2RA TOM1L1 NAV3 COMMD1 USP3 P4HB NPM1 COL5A1 ZCCHC8 ADARB1 MRE11 PTDSS1 RTTN PTMS SLC12A2 PALB2 DTL PPWD1 TMTC2 CDC73 PALLD LRPPRC TTLL1 UBR1 LSM8 FOXP1 SLC1A4 MPZL1 LMAN2L PTK2 ATP9A PRMT5 DLAT ZNF609 NEK11 CDYL DIP2B ZNF736 MAST3 PDSS1 RPS6KC1 SLC9A9 NHLRC2 SUZ12 PLEKHM2 ZNF160 CCDC102B MCUB COG1 ITM2B CWF19L2 KDM4C GFRA1 USP42 SH3GLB1 BARD1 TTC28 DOCK6 HINFP CDK13 SOAT1 NTRK2 MND1 WDFY4 METTL9 DUSP16 AP4E1 MGA HIBADH OGG1 CAPRIN1 MAP4K3 STX12 ATXN2 ZRANB1 ERGIC1 DENND1B VWA8 COL3A1 ATP1B3 CDC14B KIF2A CNOT2 DIAPH3 DOCK11 RALGAPB ATL2 ZC3H4 CAST PRKG2 EFR3A LACTB2 CORO1C CTDP1 SOS1 DNAJC16 ZNF608 KMT2C SOS2 DCP1A PIKFYVE ARMH3 ORC5 ADAM17 ZZEF1 CEP72 RELB KITLG MTMR12 UBE2D2 TOX ZNF823 TRMT11 SFXN4 KDM1B MTMR10 SLC35F5 CDKAL1 ABCA1 GYS1 MTM1 WIPI2 RREB1 PIBF1 TPST1 FHDC1 FANCL MAPK8 ARID3B LRMDA ZNF44 PRKACB ARHGAP32 CERT1 BAZ1A NDUFS1 ZNF124 NDUFB2 CEP162 SLC17A5 SAP130 AP1G1 CSNK1G3 CTNNBL1 UPF2 BNC2 MERTK GCLM DDI2 MYO1F WDR26 MCTP1 ANO6 CLK1 ADAP2 VTI1A WDR75 GNAQ PTPN14 TUBGCP5 RECK PLD1 SSBP2 ATP6V1C1 MAGOH NARS2 ANKRD17 DCP2 GIGYF2 TNPO2 RBL1 YAF2 TMPO GPC6 GTF2F2 USP9Y BANP OSBPL1A EIF4ENIF1 ST3GAL5 DOCK5 USP33 ZBTB24 VPS35L AASS GANAB PCCB UBR3 NFX1 PDXDC1 RANBP9 TRIM35 ARHGAP29 HACD1 TTC39C ZNF800 GUCY1B1 ATG4C ASCC2 HDAC5 AKAP7 PABPC1 TPM3 FRMD4A CREBRF CDC40 UBA52 UBQLN1 IFT81 RAB10 TEP1 SEMA3C KIF2C TBC1D19 BDP1 DYNC1H1 MED30 TUBGCP3 DBP DYNC1LI2 DCTD ATXN1 GGCX PEX3 DYNC2LI1 FBXL17 GARNL3 SUCO KLHL8 CACNA2D1 LYRM7 PARD3B R3HDM1 DENND3 AP5M1 MED4 TTLL7 CBL NMT1 ICE2 CLIP4 DNAJC13 DEK RMC1 ZNF169 PDE4B EIF4G3 EIF3D ATRX TDG CEP57 C2CD3 SND1 DNMT1 TMEM71 SLC30A9 DNAJC1 GALK2 ALAS1 APOOL H2AZ2 KRIT1 SP100 CREBBP NIPBL FBXO9 ZNF730 TMEM116 ARB2A PRKAR1A SMARCC1 AP4M1 BLMH NUSAP1 CYP20A1 RANBP2 SMCHD1 ANKMY1 ATXN3 HUWE1 ST3GAL6 PHEX PDS5A SRFBP1 NR1D2 TTLL5 FGFR1 PIK3C3 TRAPPC6B KDM5B ANO10 WDR37 MINDY3 ETFA STXBP3 EPRS1 PHKB PHKG1 CBFA2T2 USP16 VDAC2 MTMR3 ILF2 ABCF1 SBDS FBXW8 MLLT10 SF3B3 ZC3H7B ILKAP CAP2 SLC10A7 IPO8 FAT1 SLC30A6 PTTG1IP ARL13B ZMPSTE24 CASP8AP2 PI4KB AKT2 FANCB RGPD6 CSDE1 COG5 PRPSAP2 MTX2 RSL1D1 AGPS FBXL20 PRIMPOL ERCC6 PIGP PPP2R5C ZNF236 POLB MYO5A RNF145 DPEP2 NDUFS4 MED1 RAD18 SMAD2 ADAM22 SH3RF1 TRA2B SLC2A13 ZMYM2 ATP9B NLGN4Y ZFR LBR MCCC2 HSD17B4 TMEM50A ATF6B ME2 ATP6V1E1 SLC19A2 HROB PITRM1 UTRN GOLIM4 ANKRD36B ATP5PD ZNF100 YTHDF3 WDR59 TEX2 PTPN9 CNTRL NDC1 ZFYVE26 ERMARD ZNF644 APLF SBF2 QTMAN PHF8 YY1AP1 PRKRIP1 SCNM1 POLE2 CFLAR SAMHD1 NUP153 SPAG9 DDB1 PDS5B ZNF483 NPLOC4 PACSIN2 TNPO1 SYTL3 ABL2 CDC123 RAB27A PHF12 ZMYM4 ZDHHC7 ASPH NPHP4 TGFB1 CEP95 STYX VAMP3 SEC24A AP3D1 COPZ2 SLC35D2 BPTF B3GALNT2 ABHD2 DMXL1 PTPRJ SCAF11 TTC7A FAM13B MPP1 PIK3C2A NADK CD99L2 LIMK1 CIRBP CTTN TBC1D23 RAB11FIP1 FIRRM MVP GPHRB SPATA7 OGA SLC8A1 TFB2M PASK ZNF880 ERCC4 UBN2 ARHGAP12 STAM AGTPBP1 MED13 PDAP1 NAPB UBXN2A KPNA5 GSAP CRIM1 CDK14 BIN2 HMGCR SHKBP1 SRBD1 ASH1L LEPROTL1 AQR NUB1 TMEM138 MMD EFCAB13 DOCK4 HIPK3 GLIS2 CCDC126 TM9SF3 AK9 VPS13A DENND1A CCNY NEK9 HPS5 AGFG1 TEAD1 TMEM67 GLE1 CCZ1 CEP250 TXLNG DYNC1LI1 CNOT6 GPR137B SLMAP GCN1 NLK NEDD4L DNAJC3 USP6NL PARP12 POMT1 MET CHEK2 COG7 KAT6B EIF2A ADD3 CNIH4 IFT122 RABGAP1L FCHSD2 KIF15 REL LARP4 ING5 PSD3 ERI3 TMEM209 HYCC1 MAP3K1 CDR2 CHD1L OGFOD1 CHMP5 CACUL1 SEC23IP FNDC3A NEDD9 CTBP1 RFC1 SIL1 EWSR1 RPS6KB1 RBL2 VPS37A UNG NCOA6 ANKH STAMBPL1 TMEM87B VCL FAM135A SMG1 NF1 DGKE TET2 SEC11A GMIP BACH1 POLR3G MOCOS SPG21 RB1 NAA25 APC SLC25A32 MDN1 SPC24 RARS1 DTWD2 SLC9A1 PPIL4 CARF QRICH2 IBTK MAP4 LAPTM4B RGS10 MCM6 ATP6V1H CDS2 ANO4 BRAF DENND5A UQCC1 ANKRD36 ZFY TNFRSF21 PHC3 DHPS GPATCH8 BIRC2 GNPTAB RYR1 ELK4 CRLS1 PRKD1 LZIC TMEM128 BACE2 TRIO SLTM ATP6V0A1 ACSL3 PDPK1 CCDC90B KNTC1 CDC42BPA DDX21 PRDM2 CCDC125 SHQ1 MAMLD1 NIPSNAP3A CREBL2 USP30 FBXW4 TACO1 RBPMS BRAP MALT1 FKBP3 ITGA8 UACA IGF1R NEMF UTP18 DNAJC5 ERICH1 RBX1 CDH19 SDCCAG8 PDCD6IP DHX36 ELMOD3 NUP160 HCLS1 KPNA3 ITGAX KIF16B WDR20 VAPA PTPN22 ILRUN STXBP5 DNAI4 CANX PTBP3 FLVCR2 RRP36 PTGES3 GTPBP10 ARNT KDM1A LIMS1 MCM3AP VPS35 MELK RNF19B ADAM32 EPSTI1 CUL2 SEC31A PSAP KIF20B ZNF766 SNX5 WDR41 RASSF8 DTNBP1 FOCAD IPO7 COX5A RPRD1B SLC38A9 WNK1 ZBTB11 NKAP RASGRP1 PCMT1 CCSER1 TMEM135 SP140 USO1 PBRM1 DROSHA ATAD2B CNOT9 ERLIN2 USP34 PRKDC THBS1 FLACC1 FBRS HERC4 ZMYND11 SLX4IP RNF144A SMO TCTN1 PSMD1 OXSR1 DNMT3A GRHPR ACER3 TM9SF2 FAM117B ATP6V1D NAV2 RNF13 NPEPPS POLI SEPSECS SCLT1 EVC2 PRUNE1 ARID1B PRPSAP1 MIA2 TUT7 MED29 CCZ1B ZNF133 ROCK2 ROCK1 ZWILCH CEP192 TMED2 SPI1 CHD7 BTBD10 AKAP10 OPHN1 SNX6 ACTR6 SCFD1 DHX29 RIC8B RSF1 DIP2C NFATC2 RAB3GAP1 MTR ITPKC ZNF362 PIK3CB ACADM GRB10 CTDSPL2 DNAH14 ATP5F1C AMFR PRUNE2 CD44 ZCCHC4 CCAR1 HECW2 PSEN1 RAB1A HP1BP3 ZDBF2 LNPK TTC1 RGCC FBXO7 AOPEP PDE7B C10orf90 GOLPH3L FAM216A ADCY9 SLC11A2 HAVCR2 SLC30A7 PDXK MFSD8 ZFX WWC2 SPARC DDX6 OSBPL10 AURKA PDE4D SORBS1 UBE4B SCMH1 SHOC2 TPP2 ARIH1 MNT CSGALNACT2 SLC12A6 DMXL2 GLT8D1 HECTD1 NUP214 CHD1 TRIM69 CENPK LRCH1 NBEAL1 NOP58 ABI1 PIP5K1A CMTM3 CAMKMT NCBP1 CLTA TAMM41 MORF4L1 RDX SAFB RNF170 HNRNPA2B1 MRPS35 IFNGR2 ALG8 ENGASE PLCE1 HAUS6 MDM2 CLIP2 ASXL2 SH3KBP1 ATAD1 DUS2 B4GALT5 FNDC3B PRRC2C SLC25A24 G3BP2 EXOSC10 USP45 ALDH7A1 KAT6A PLPBP WDFY3 SYF2 SLC25A43 PTPN11 BZW2 RHEB XRN1 ATP2C1 RHBDD1 HDAC9 LIN54 SLC15A4 DNAJB6 TRMT2B CHD2 KLHL5 ZFYVE27 GOLM1 ABR USP13 SCARF1 TRPC1 PARP8 LYAR SH3PXD2A MMS19 RBMS3 SEC62 GPBP1L1 HSPA9 ABCD3 TOPBP1 FARS2 RBM25 USP25 SRPK2 SLC45A4 SOX5 RCL1 OXCT1 DAGLB RAB21 FAM76A RRM2B CTH RNF168 HSPA4 FCHO2 EXOC6 ATG3 AKT3 RIPK1 TGFBR2 CCT4 AKAP13 GOLPH3 ACVR2A TEX9 RBBP8 NNT MTMR14 FLI1 BCLAF3 MBOAT2 CNTLN SLC25A26 HERC2 EP300 HADHB ZNG1B MACF1 SGK3 PPM1B PEX1 FANCI ATP2B1 CAMK2D PAPSS1 ZNF254 NSUN2 DNAAF9 RNF213 HIF1A CBFB SFPQ KTN1 RPS6KA3 FBXW7 AARS1 URI1 ASXL1 GAB1 RIC1 CYLD TMF1 FSTL5 POLK UBAP2L ZMYM5 BRWD3 MAD1L1 RNF149 DERL1 G3BP1 INTS2 PTBP2 APBB1IP SLC37A3 TENT2 COL1A1 MRPL39 FTO ATP6V0A2 LRCH3 RGPD2 SELENOI ACTR3 ORC4 ZRANB3 UBXN4 ZNF148 TP53BP2 RSRC1 CD53 XRRA1 RAD23B AFF1 GCC2 FGGY RALGPS1 RNF169 RGPD3 TM7SF3 SNX1 RYK RASA2 GSR FSD1L LYN NAB1 DNA2 TCEA1 TMEM87A TCF4 RPGR NDRG3 USP7 MYO10 TMEM181 NUP98 FHIP2A SSH1 PLOD2 ARHGEF12 GRAMD4 IPO9 INO80 POLH INPP4B ANKIB1 ZNF652 POLR2A TOP3A ANKRA2 PCMTD1 MIPOL1 ETV1 ASH2L HMGCL CCSER2 XPO5 TJP1 ABI3BP ZNF207 RANBP17 ANKRD26 MCM4 NFKB1 ZNF532 PARG SCAF4 EZH1 GK5 FARSA RAP1B RIOK1 JMJD1C LIFR CCNB1 SPATA6 FRMD6 NUP88 DDHD1 SENP5 KDM6A CPSF6 TBPL1 THADA SAMD4A ASAP1 DOCK1 GABPB2 MNAT1 ZNF85 SMARCA2 GRK3 VIRMA RC3H2 RFX7 SMARCB1 KIZ RALBP1 TTC13 MEF2D ATF1 MTNAP1 PRPF40A NUCKS1 TMEM65 GPHN FNBP1 AAGAB MOB1A IL27RA ATAD2 ACTR10 STAT3 ODR4 PFKP RNASEH2B ZC3H6 ATF7IP ELF2 ZCCHC17 LEMD3 MKS1 PPP4R3B IQGAP1 CTNNB1 COP1 SESTD1 PRMT3 HIKESHI MIB1 RGS12 PTPN12 AUTS2 ELP2 DCUN1D4 FAM168B MIER1 FKBP5 RABGAP1 TET1 PUM2 ARID2 RSBN1L TOP1 BRD10 ADGRB3 FANCM GLI3 BTAF1 HFM1 ZDHHC20 KDM5A AZIN1 ALDH18A1 GPATCH2L RIT1 ADAMTS6 CASK ME1 TNIK PAN3 RHOT1 AFG2A NCF1 PCNT THOC2 PIK3CA GAPVD1 RASA3 TAB2 HAUS1 RABEP1 ITPRID2 LHPP LRBA CCT3 PKN2 ADAMTS17 PEX6 LRIG1 OXR1 NDUFA10 SETD2 AFF4 SMARCD1 ANP32E SCAPER CLEC16A ACOX1 MAGED1 PTGR1 SNX14 IL4R FNBP4 OAT TDRD3 IL12RB2 ARL1 C3 AVL9 USP1 XRCC5 OPA1 GSE1 SYNCRIP DNMT3B RSU1 SPRED1 AEBP2 PHF2 DCAF7 NMRAL1 PDCD11 METTL3 VPS37C RUFY1 GPATCH2 MBTPS2 AGBL3 KLHDC1 MED23 RBM6 ISOC1 NUP155 DZIP1 ARCN1 PLTP CLASP1 CDC42BPB ARHGAP18 MAPKAPK5 USP32 RAI1 DDX46 OTUD7B ITGAL CD109 DNAAF11 TRIP11 PLA2G7 HAT1 SNX11 RFT1 GPBP1 PLXDC2 XPO1 SLC39A8 MASTL TAX1BP1 ITPR2 METTL8 ACAP2 UBE2Q2 TUSC3 TMTC3 TMEM59 ZFPM2 CASP2 PPA2 CIZ1 FOXK2 DNAJB12 MTOR SUCLG2 VPS41 FXR1 MANBA UBE3A ARF4 LETMD1 TTC8 GATAD2A PPIA CMPK1 PREX2 ADK DAP3 SYMPK HEATR5B DYRK1A ZNF675 PRKCB PHF20 ARHGEF7 BCAS3 XPO7 GUSB EMB UBE3D ATF6 ATP2A2 CAPZA1 BICRAL RUNX1 PCCA NIPSNAP2 SGCE EZH2 DOP1B MID2 TRAM1 PPID PTPA ATRNL1 LCMT1 SLC38A10 SRP54 MBP TARS3 ANXA5 RBM26 CHD9 SETBP1 CNN2 MCTP2 IQCK UIMC1 MYH9 DDX17 DCAF12 VPS36 CCDC18 CTPS1 RAB3GAP2 ABCA6 ZFAT ATP11C PSMB1 BIRC6 UHRF2 NUP42 ZNG1A LDLR USP48 PHIP EYA1 CNPY3 PHF20L1 AHSA1 PREX1 CEP70 EXOC6B DNAJC6 N4BP2L2 SFT2D2 PALS1 ZKSCAN1 MAP7D3 CCDC134 FBXO11 USP8 DST PDLIM5 PPP6R2 VAPB STIL CNOT11 DOCK7 MTO1 ITSN2 NUP107 EPB41 NPHP1 UBE2R2 CCDC40 MKLN1 GNB1 USP14 TASP1 SEC63 LATS1 FKBP9 SIN3A NVL MED13L RSRC2 CARMIL1 MYH10 CPLANE1 SPATS2 ENOPH1 SEC24B ZNF484 MPDZ TLK1 TOP6BL ATM ZNF91 FBXL2 NEK4 PAK2 MTHFD2L PLEKHA5 STK3 BUD23 VCAN EEFSEC PSMD14 RPS6KA5 VMP1 STX5 NFAT5 CLNS1A OXNAD1 UBE2J1 TSG101 IFTAP COL11A1 PACS1 TIPARP ELP3 GPATCH1 TSLIG1 ZBTB40 MAP3K2 UBAC2 REPS2 SLAIN1 BRCA2 AATF ZNF277 UCK2 SCAF8 FBXO30 STX6 CARHSP1 QTGAL MAP2K5 NOM1 DYNC2I1 ZDHHC21 GCFC2 SPART STK10 CHSY1 MVB12B WIPI1 ZNF426 LRRC37B TACC1 NFIB APAF1 CCNC SYT14 GMDS NBN CNOT8 IARS1 TRUB1 TPX2 NUCB1 RBFOX2 FAF1 PIR GGA3 WAC ATE1 STAT2 KIF3A PITPNB KIAA1549L MID1 USP53 SKAP2 IREB2 ROR1 ZUP1 ZC3HC1 ARL8B KDM4B WDPCP LMBRD1 LARP1B RARS2 PARP14 PDCD4 SGTB GPR143 XPO6 SBNO1 MAP2K4 L3MBTL4 XRN2 COL6A3 NCAPG FANCA RUFY2 MAP2K1 STX17 GLIS3 MSH3 TYR ZNF680 CSRNP2 TMEM106B MARK3 NSMCE2 APBB2 TXNDC11 OPTN PDIA5 OGDH PPP1R21 PRKAA1 EED DPY19L1 LMBR1 GOLGA1 MAPDA CDC42 RUNX2 CHM KIAA0319L ANKS6 RNGTT TTC3 RASA1 CWC27 ADPGK CLASP2 LIG1 HTT PLEKHH2 KPNA1 POLD1 CERS6 ADAM10 ECE1 PDZRN3 ITFG2 GLS RGPD8 TRMT10B PKD2 KCMF1 MBNL1 MGST2 REV1 YTHDC2 DHRSX TCF12 CAMTA1 TRPM1 SLC25A13 SMC4 TRAPPC8 CCDC50 PIAS2 HAGH SECISBP2 PIGN GIN1 CCDC66 TBC1D1 IFT88 CAMSAP1 CCDC88A PGAP1 ASCC3 DLG1 PCNP KATNAL1 PAIP2 STXBP4 RBM41 SS18 COL6A2 APPBP2 EIF5B PSMC2 TRIT1 CEBPZOS SETDB2 LRRK2 ANKAR CUL5 SUPT20H ITCH UBP1 PRKCSH EMILIN2 CDC14A MYCBP2 NEDD4 CD2AP YY1 CPEB3 DDX1 TBC1D12 ANKRD44 FAM193B TBC1D31 TMEM117 UGGT2 HACE1 LSM14A DHDDS ZNF638 PHACTR4 MARK4 ITGB3BP CCT2 ASAP2 MTSS1 PIGK RNF38 GON4L ERBB3 SLC38A6 MITD1 ZC3H14 GSPT1 DDX60L SECISBP2L GAB3 MGAT5 KIF3B TBC1D14 DNM2 NAP1L4 VPS13C STK39 CNST KCNK2 TGFBR3 WWC3 WRN OCA2 SETD3 TTC33 PDE3B NPAT ITSN1 FMNL3 TLE1 DHTKD1 VPS13B MTA3 YWHAE SNX27 BRWD1 SMURF2 FARP2 EPB41L5 ORC2 PAX3 SPICE1 EIF3I SCAP SYPL1 AFF2 POLR3A DDX3Y CPT1A CEPT1 STK38 PHF7 MAP4K4 TASOR EXOC5 PRKAR1B RANBP3 PGD LDAH PRPF3 VPS50 LRRK1 TRIM37 DPYD GAS7 LMTK2 DENND6A CAMSAP2 HERPUD2 PHYH REPS1 ATXN10 TANC1 NUP133 PDIA4 ATF2 DPM1 ZNF431 DHX40 PAK1IP1 BMP2K ACAD10 SSH2 CEP89 DEPDC1B SYNRG MAN1A2 PSMA4 AP3S1 RERE SAAL1 EIF3E NSMAF CHD6 DIAPH1 OSBPL9 FBN1 SIPA1L3 ANO5 LUC7L3 SPIRE1 MAML2 CEMIP2 MORC3 ESCO1 UXS1 NEIL3 ARID1A ATF7IP2 CEP85L SMN1 AFAP1 SIRT5 SPPL3 DYM PMM2 ALS2 THAP4 SPAST ANKS1B KRABD5 VPS8 GDI2 RBM33 GALNT2 OBI1 TIMMDC1 AXL KDM7A HPRT1 WDFY1 DGKH WSB1 ITPA ZEB1 RNF214 DCLK1 TRIM24 IGF2R HNRNPM MOXD1 ETV5 RAPGEF2 ABCA10 TAF2 AMD1 PEX13 CREB3L2 HNRNPC WDR7 AMBRA1 PSME3 SMC1A LYPLAL1 CREB1 B3GLCT FER CNOT10 ALG6 RAD51B TYW1B HMCN1 ARHGAP5 MAML3 EIF3H DLST PRDM5 TMOD2 UGCG MAN1B1 MTREX CCDC14 AMOTL1 RAD17 CSPP1 PLEKHM3 MSRB3 GLG1 GABPB1 MRPL3 PDIA3 MAP4K5 QSER1 PUS7 MRRF PLEKHG1 TNFRSF11A MTDH SLC31A1 HOMER1 PPP5C UBE2K RELL1 SLK CHCHD3 LYST SOBP TNFRSF19 NOX4 ERGIC2 SNX13 PIAS1 PTPRM PPP3CC EPB41L2 BBX MAPKAP1 MYO9B MON2 GTF2IRD2 TMEM131 SRSF4 KIF5B RTN4IP1 ARNT2 SMARCA5 PBX3 NOP14 EIF2B3 KMT2A FAM114A1 IRAK3 STK40 REXO4 MBD2 PLCB4 EPHB4 TANK BRIP1 HOOK3 IFT46 FAM120A PHF21A NF2 RBM39 SNX2 ZFAND6 NAA16 HBS1L ARHGAP26 PARN ZNF292 TAOK3 ENO3 FOXJ3 UBXN7 GNB4 ZNF257 ZYG11B PAPOLA ABCB4 NSUN6 LPAR1 STT3B RLF CCDC88C SLC4A7 KPNB1 SRPK1 KCNMA1 SUPT5H PPFIBP1 RAB23 GFM2 ZFYVE16 PRKD3 USP54 FRA10AC1 ABCC1 FN1 KIDINS220 PRRC2B AHI1 MYOF SUPV3L1 CAPNS1 WARS1 STRN3 NARS1 KATNAL2 DTNB SPIDR ESYT2 ANP32B PDK1 NDFIP1 ADNP SYNE2 ZMYND8 ZNF208 SETD5 COG2 C2CD5 SFMBT2 UBAP2 WDR11 UGGT1 PUM1 TRIP12 RALGAPA2 FUNDC1 CSE1L KDM8 NUMB CCDC9 SHPRH CBR4 IFT74 SOX6 FAM114A2 ELF1 SPAG16 TSPAN15 NUP54 PAFAH1B2 AKAP9 NUBPL ASAH1 HMBOX1 ETNK1 MYBL1 WDR1 EXOSC1 MLH3 LRP6 TBCD MTCL1 M6PR TADA2A CTNNA1 ARHGAP35 TSEN2 SERPINE2 TRMU GAK CHPT1 IPO11 IKZF1 KIF1B TC2N FAM193A EPS15 TMOD3 VAV3 POLD3 NDUFAF7 UMPS CNIH3 SMARCAL1 EIF4E3 KARS1 VRK2 NCOR2 SNRNP48 NPAS3 CDK8 GLCCI1 IQCB1 WDR44 PARP9 PDE8A ARSL EXT2 NCOA2 RAPGEF5 NCOA3 ZCCHC7 UBR5 DENND4C APPL1 CBX7 CABLES1 RELCH ACBD6 JHY ARHGAP17 PTPRA LONP2 TRNT1 TXNDC16 COG6 ERC1 UVRAG ACTR8 SLAIN2 MRS2 COG3 DCAF17 TFEC DGKD FAIM TARS2 CNOT4 CNOT1 FBXL13 NCKAP1 IL6R DOCK8 MYO19 SMC3 GOSR1 PTPN4 USP10 SCAMP1 DCAF6 HEXB WWOX MAN2A1 FGD6 HMG20A SEC61A1 AXIN1 PLEKHA2 EMC2 TXNRD3 ATG7 DDX60 MYO1D BCL7B TTBK2 CNOT6L CHIC1 C6orf136 ZEB2 TPM4 EIF3A YME1L1 POC1B MAPK1 IDE SNX7 ACACA TFDP2 CRLF3 EVI5 AGK CDK5RAP2 PRR5L TRAF5 ADAM9 TMTC1 TMX4 UBR4 PTPN13 CAMLG PANK2 VRK1 DCLRE1C SLC20A1 UQCRC2 CLPX TEX10 RPRD1A SUN1 PPM1D SERP1 SKIL FASTKD1 SLC25A16 CUL3 SMYD3 RNF24 EXTL3 NPAS2 NUDT9 TUT4 GOLM2 DDX55 BROX POLR3C ARAP2 ATP11B ERAP2 SWT1 DRC8 TET3 CSTF3 LCK GBF1 MAPK9 NCAPG2 ZC3H18 SCYL2 CPQ PPP3CB IKBKB CCNYL1 SDK1 SNTB2 CRPPA BAZ2B SAFB2 PAFAH1B1 SETX RNF10 ECPAS CHST15 TGS1 POLA1 GSK3B CRBN KCTD3 SLC38A1 RAB2A POGZ RAB18 REV3L ZC3H13 SNRNP70 ZNF451 OTUD4 UBR2 ADGRE2 GOLGB1 HSP90B1 BMP1 TNXB DENND5B TERF2 CARM1 FBXO25 SENP1 SKA3 FUT8 CEP350 NADK2 NUP35 MPHOSPH9 IFNAR1 USP4 LARGE1 NFYB ZNF430
Column: 41467_2023_38232_MOESM6_ESM.xlsx-figureS2-b-symbol

Paper: PMC10156742 (part 2 of 2)
